Paper: PMC13562246
Gene lists read by software from the paper's tables and supplementary files (Rummagene). Names were converted to human gene symbols, whatever the organism studied; row order is not kept.

Column: Table3.xlsx-GeneCards-Lactylation-Gene_Symbol
Genes (149): AARS1, AARS2, ACSF2, AKR1B10, ALDOB, ALKBH3, APOC2, ARF1, ATM, ATXN7, AXIN1, CALML5, CCNE2, CEACAM6, CENPA, CGAS, CNMD, CREBBP, CRYAB, DCBLD1, EP300, F2, FASN, FIS1, FOXP3, GCKR, GPM6A, GPR37, H2AC1, H2AC11, H2AC12, H2AC13, H2AC14, H2AC15, H2AC16, H2AC17, H2AC18, H2AC19, H2AC20, H2AC21, H2AC25, H2AC4, H2AC6, H2AC7, H2AC8, H2AZ1, H2BC1, H2BC10, H2BC11, H2BC12, H2BC12L, H2BC13, H2BC14, H2BC15, H2BC17, H2BC18, H2BC21, H2BC26, H2BC3, H2BC4, H2BC5, H2BC6, H2BC7, H2BC8, H2BC9, H3-3A, H3-3B, H3C1, H3C10, H3C11, H3C12, H3C13, H3C14, H3C15, H3C2, H3C3, H3C4, H3C6, H3C7, H3C8, H4C1, H4C11, H4C12, H4C13, H4C14, H4C15, H4C16, H4C2, H4C3, H4C4, H4C5, H4C6, H4C8, H4C9, HDAC1, HDAC2, HDAC3, HMGB1, IDH3B, KAT2A, KAT5, KCNK1, KPNA4, KRAS, LDHA, LRP1, LUC7L2, MECP2, METTL3, MIF, MLH1, MPC1, MRE11, MYH6, NAT10, NBN, NCOA4, NMNAT1, NR4A3, NR6A1, NREP, OSBP2, PAX6, PCSK9, PDHA1, PIK3C3, RAD50, RARG, RUBCNL, RUNX2, SHMT2, SIRT1, SIRT3, SLC16A4, SLC4A4, SOX9, SP100, SST, STK11, TEAD1, TFEB, TP53, TRAP1, ULK1, UNC119B, YAP1, YTHDF1, YTHDF2, YY1

Column: Table3.xlsx-Lactylation_Gene-Gene
Genes (442): AARS1, AARS2, ACAT2, ACIN1, ACSF2, ADAR, ADNP, AHNAK, AKR1B10, ALB, ALDH1A1, ALDOA, ALDOB, ALKBH3, ALYREF, APOC2, ARF1, ARGLU1, ARID1A, ARID3A, ARID3B, ARPP19, ATM, ATXN7, AXIN1, BCLAF1, BOLA2, BRD4, BTF3, BZW1, BZW2, C19orf53, CACYBP, CALD1, CALM1, CALML5, CALR, CBR1, CBX3, CBX5, CCNA2, CCNE2, CCT5, CD2BP2, CDC5L, CDV3, CDYL, CEACAM6, CEBPZ, CENPA, CFDP1, CGAS, CHD4, CHERP, CNMD, CNN2, CNN3, COPS4, CRABP2, CREBBP, CRYAB, CSRP1, CSRP2, CWC15, DCBLD1, DDX17, DDX18, DDX21, DDX39A, DDX39B, DDX3X, DDX41, DDX42, DDX46, DDX5, DECR1, DFFA, DHRS7, DHX16, DHX9, EAF1, ECHDC1, EDF1, EEF1A1, EEF1G, EEF2, EHMT2, EIF3D, EIF3J, EIF4G1, EIF4G2, EIF4H, EMG1, ENO1, ENSA, EP300, F2, FABP5, FAM50A, FASN, FIS1, FKBP3, FLYWCH2, FOXP3, FUBP1, G6PD, GAPDH, GATAD2A, GATAD2B, GCKR, GFAP, GIGYF2, GPM6A, GPR37, GTF2F1, GTF2I, H1-2, H1-3, H1-5, H2AC1, H2AC11, H2AC12, H2AC13, H2AC14, H2AC15, H2AC16, H2AC17, H2AC18, H2AC19, H2AC20, H2AC21, H2AC25, H2AC4, H2AC6, H2AC7, H2AC8, H2AJ, H2AX, H2AZ1, H2AZ2, H2BC1, H2BC10, H2BC11, H2BC12, H2BC12L, H2BC13, H2BC14, H2BC15, H2BC17, H2BC18, H2BC21, H2BC26, H2BC3, H2BC4, H2BC5, H2BC6, H2BC7, H2BC8, H2BC9, H3-3A, H3-3B, H3C1, H3C10, H3C11, H3C12, H3C13, H3C14, H3C15, H3C2, H3C3, H3C4, H3C6, H3C7, H3C8, H4C1, H4C11, H4C12, H4C13, H4C14, H4C15, H4C16, H4C2, H4C3, H4C4, H4C5, H4C6, H4C8, H4C9, HCFC1, HDAC1, HDAC2, HDAC3, HDGF, HDGFL2, HEXIM1, HLTF, HMGA1, HMGB1, HMGN1, HMGN2, HMGN3, HMGN4, HNRNPA1, HNRNPC, HNRNPD, HNRNPF, HNRNPH1, HNRNPK, HNRNPL, HNRNPM, HNRNPU, HSDL2, HSPE1, IARS2, IDH3B, IFI16, IK, IKZF1, ILF2, ILF3, IRF2BP2, JMJD1C, JPT1, JPT2, KAT2A, KAT5, KCNK1, KHDRBS1, KHSRP, KIF2C, KPNA4, KRAS, KRT1, KRT10, LAP3, LCP1, LDHA, LDHB, LEMD3, LGALS1, LRP1, LRPPRC, LSP1, LUC7L2, MAGOH, MAGOHB, MAP2K4, MAPRE1, MBD2, MBP, MDC1, MECP2, METTL3, MIF, MKI67, MLH1, MNDA, MPC1, MPHOSPH6, MRE11, MSN, MTA1, MTA2, MYH13, MYH6, NAT10, NBN, NCDN, NCOA4, NEFL, NHLRC2, NMNAT1, NOC3L, NOLC1, NONO, NOP2, NPM1, NR4A3, NR6A1, NREP, NSUN2, NUCKS1, NUCLEOLIN, NUDT21, NUDT5, NUP133, NUP50, OSBP2, PABPC1, PABPN1, PAK2, PARP1, PAX6, PCBP1, PCBP2, PCMT1, PCNP, PCSK9, PDAP1, PDHA1, PDLIM1, PES1, PFKM, PFKP, PFN1, PGK1, PHC3, PHF6, PIK3C3, PKM, POLDIP3, PPIA, PPIL4, PPM1G, PPP1CB, PPP1CC, PPP1R2B, PRAM1, PRCC, PRDX1, PRKDC, PRPF6, PSMA7, PSMC1, PSME3IP1, PTBP1, PTMA, RACGAP1, RAD50, RALYL, RAN, RANBP2, RARG, RB1, RBM10, RBM14, RBM17, RBM25, RBM39, RBMX, RCC2, RECQL, RFC1, RFC4, RIMS1, RPA1, RPL13, RPL14, RPL22, RPL24, RPL29, RPL5, RPS11, RPS23, RPS27A, RRP1B, RSL1D1, RUBCNL, RUNX2, S100A11, S100A4, S100A6, SAFB, SARNP, SATB1, SET, SF3A1, SF3B1, SFPQ, SH3GL1, SHMT2, SIRT1, SIRT2, SIRT3, SLC16A4, SLC4A4, SMARCA5, SMARCC1, SMARCC2, SMC3, SNRPA1, SOD1, SOX9, SP100, SPR, SRP14, SRRM1, SRRM2, SSB, SST, STK11, STMN1, SUB1, SUMO2, TCOF1, TEAD1, TERF2, TFEB, THOC2, THRAP3, THUMPD1, TKT, TMA7, TMPO, TMSB4X, TOP2B, TP53, TPM4, TPR, TRAP1, TRIM28, TRIR, TSSC4, U2AF2, U2SURP, UBE2E1, UBE2M, ULK1, UNC119B, UPF1, VARS1, VIM, WAS, WBP11, WDR33, WIZ, XPO5, XRCC4, YAP1, YLPM1, YTHDF1, YTHDF2, YY1, ZC3H18, ZC3H4, ZMYM3, ZNF207, ZNF280C, ZNF706, ZNFX1, ZRANB2, ZYX

Column: Table4.xlsx-Supplementary_Table_S3-Gene_Venn
Genes (53): AKR1B10, ALB, ALDOA, ALDOB, ALYREF, APOC2, BZW1, BZW2, C19orf53, CHD4, DDX39A, DDX39B, DDX41, EHMT2, EIF3D, ENSA, FAM50A, FLYWCH2, G6PD, GCKR, HMGA1, HMGN1, HMGN4, HNRNPA1, ILF2, ILF3, JMJD1C, LAP3, LGALS1, MPC1, NHLRC2, NR6A1, NUP133, PARP1, PHF6, PPIA, PPM1G, PRCC, PRKDC, RAN, RPL14, RPS27A, S100A11, S100A4, S100A6, SNRPA1, SOD1, TCOF1, TKT, TPR, TRIM28, XPO5, ZNF706

Column: Table4.xlsx-Supplementary_Table_S4-id
Genes (14): APOC2, BZW1, BZW2, EIF3D, G6PD, HMGA1, NHLRC2, NR6A1, PHF6, PPM1G, PRKDC, RAN, S100A11, TCOF1

Column: Table5.xlsx-Supplementary_Table_S5-pathway_name
Genes (42): AGT, BTLA, CD40, CRYGC, EDA, EGF, EPO, FASLG, FLT3, GDNF, GRN, HGF, IGF1, IL10, IL16, IL1A, IL2, IL4, IL6, KIT, LIFR, LTA, MIF, NAMPT, NGF, NPR2, OSM, PLAU, PROC, PROCR, PROS1, PSAP, PTN, RNASE2, SPP1, TNF, TNFRSF8, TNFSF10, TNFSF12, TNFSF13B, TNFSF14, VEGFA
